Paper: PMC7158091
Source: Rummagene, which extracts columns of genes from supplementary tables. Genes are given as human symbols even where the study used another organism, and not in the table's order.

Column: 40104_2020_Article_444.nxml--Gene
Caption: 2000 spectrophotometer, Thermo Fisher Scientific Inc., Delaware, USA with optical density ratio (260:280) between **1**  Primers used in quantitative PCR analysisaRPL19MUC2CLDN4GAPDHZO-1IL8Casp3
Genes (6): CLDN4, CXCL8, GAPDH, MUC2, RPL19, TJP1
